Paper: PMC3355604
Gene lists read by software from the paper's tables and supplementary files (Rummagene). Names were converted to human gene symbols, whatever the organism studied; row order is not kept.

Column: 18033_Koncz_DataSheet1.XLS-Sheet1-Unnamed_6
Caption: Compilation of mass spectrometry data on protein composition of purified yeast, Drosophila, human, and Arabidopsis spliceosome and NTC complexes. Phosphorylated human proteins reported by Agafonov et al. (2011) are highlighted in red, Arabidopsis factors with indentified regulatory functions are indicated in bold. Core subunits of yeast, human, and Arabidopsis NTC complexes are shaded in gray. References describing the purification of various spliceosomal and NTC complexes are given at the end of the Table corresponding to numbers in bracket indicated in the heading. Brackets within the table mark unique fission yeast factors, which have either Drosophila or human or Arabidopsis homologs. For each factor, the corresponding NCBI gene accession number is depicted and in all cases frequently used alternative designations are listed  Click here for additional data file
Genes (336): KIF16B, SRSF5, RNPC3, HSPA1A, SNU13, WTAP, ZNF207, RBFOX2, RBM39, RTCB, DDX23, AKAP17A, SF3A2, ARGLU1, MTREX, PTBP1, CDC27, RBM7, ADAR, PPIL4, HNRNPL, ZCCHC8, TFIP11, PPM1G, CFAP20, NCBP3, RBBP7, HSPA8, BAG2, BUD13, DHX9, THOC3, SRRM1, SRSF8, DHX38, HNRNPD, SNRNP70, DNAJC8, DNAJB1, NUMA1, XAB2, CPSF4, SNW1, FAM131B, RBM47, SF3B6, ZC3H13, DNAJA1, NFKBIL1, PPIL3, WDR77, LSM6, WBP4, CPSF3, TTC14, DIS3, THOC6, HNRNPA1, C10orf71, ZRSR2, ACIN1, THOC5, RUVBL1, FAM120A, PPIH, SRSF6, YBX3, RNF113A, RBM4, NAA38, FBL, HNRNPA0, RACK1, CCAR1, CWC22, EIF3L, SMU1, BUB3, SNIP1, FIP1L1, CPSF2, RBM25, EIF4A3, DHX8, RNPS1, PNN, SART3, MOV10, C9orf78, DDX3Y, PCBP2, DSP, LSM3, JUP, PRPF38B, CDC40, SLTM, EXOSC5, HNRNPAB, SRPK1, LSM2, SLU7, RBMX, SRRT, AKAP8, PUF60, YBX1, SNRPA1, CPSF1, CDK10, MAGOH, NSRP1, SRSF10, USP42, ZFR, VIRMA, HNRNPA2B1, PRPF4, FLG2, NPM1, GCFC2, FUBP3, DDX42, SART1, SRSF9, SYNCRIP, PRP4K, CD2BP2, CCDC12, KHDRBS3, BCAS1, BUD31, CDK11B, SNRPD3, TRA2A, SAP30BP, FUBP1, PRPF38A, SNRPC, SRSF7, NOSIP, BCLAF1, EFTUD2, CACTIN, SNRNP27, EXOSC4, DNAJC6, SNRPB, PDCD6, HNRNPK, MATR3, U2AF1, PRKRIP1, ZC3H18, XRN2, PPIL1, METTL14, UBL5, SNRNP35, TOP2A, RBM5, RBM15, EIF3B, SYF2, TOE1, SRPK2, PAXBP1, CWF19L2, HNRNPA3, THOC2, HNRNPH2, DBR1, WDR33, NPAT, FAM32A, HSPB1, DHX16, SAFB, HNRNPUL2, PCBP1, CCNQ, DDX19B, CDC5L, CWC25, PPP1CA, CLK4, XRN1, PRCC, IMPDH1, FAM50B, RBMX2, DCD, DDX21, USP39, SF3B2, ELAVL1, GCN1, LUC7L2, NCBP2, PRPF18, SNRPN, PABPC4, SNRPB2, RBBP6, EEF1A1, STEEP1, DDX41, CIRBP, HNRNPU, GPKOW, PPIL2, IFT46, THOC1, SDE2, EIF3A, WDR70, PSME3, IGF2BP1, CRIPT, NKAP, SRSF11, TRIM24, PRPF31, KHSRP, SUGP1, CCAR2, S100A8, PNRC2, ZCRB1, FRG1, PPWD1, SFPQ, SRSF2, SF3A3, SNRNP200, RBM8A, BZW1, GTF2I, RUVBL2, YJU2B, XRCC6, HNRNPR, TRIR, FRA10AC1, PRPF8, PPIE, PPP1R8, TAF6, ESS2, SMNDC1, LENG1, SMARCA5, SF3A1, ZMAT2, CHERP, SRSF4, PLRG1, NRIP2, RTRAF, WDR83, HNRNPF, PPIG, EXOSC9, SNRPD1, BCAS2, NCBP1, KIN, SNRPG, SF3B5, PABPN1, PABPC1, SAP18, IGF2BP3, SFI1, SSB, HCFC1, BRPF3, IK, SNRPA, PIK3R3, DIDO1, SF3B4, CWF19L1, DHX36, ERH, SNRNP25, CDK11A, HSPA1B, CWC15, SNRPD2, TBL1XR1, CWC27, SNRNP40, ISY1, EIF3E, FAM50A, LSM1, THRAP3, DDX6, PRPF3, HNRNPH3, CELF6, THOC7, HSPA5, RAVER1, LSM4, EIF3I, TRA2B, CPSF6, DNAJC17, NCOR1, SF3B3, ZNF830, EXOSC10, GPATCH1, SRSF3, TPR, RBM17, NUDT21, SMC1A, MFAP1, LSM5, ZCCHC10, LUC7L3, DHX35, LSM7, RBM22, DDX46, PARP1, SNRPF, RBM42, HNRNPC, CDK12, INTS1, SF3B1, SREK1
